Paper: PMC11872446
Gene lists read by software from the paper's tables and supplementary files (Rummagene). Names were converted to human gene symbols, whatever the organism studied; row order is not kept.

Column: mmc2.xlsx-Table_S3-Unnamed_4
Genes (12): ATP11A, LRRC37A2, COPS6, MUC5B, ARHGAP27, KANSL1, DPP9, ARL17A, ZKSCAN1, LRRC37A, ARL17B, MAPT

Column: mmc2.xlsx-Table_S4-Unnamed_1; mmc2.xlsx-Table_S9-Unnamed_2
Genes (15): ARL17A, ARHGAP27, SPPL2C, ATP11A, LRRC37A, ZKSCAN1, LRRC37A2, COPS6, CRHR1, ARL17B, MUC5B, DPP9, KANSL1, MAPT, TRIM4
